Paper: PMC8042300
Source: Rummagene, which extracts columns of genes from supplementary tables. Genes are given as human symbols even where the study used another organism, and not in the table's order.

Column: gi-20062.nxml--Gene_name
Caption: scores were calculated based on the evidence score and relative drug and gene specificity. **Table 2**  Antineoplastic drugs targeting the predicted hub genes for lip and oral cavity cancer based on the DGIdb databaseVEGFAIL6MAPK3INSTNFMAPK8MMP9CXCL8EGF1.16PTGS2
Genes (9): CXCL8, EGF, IL6, INS, MAPK3, MAPK8, MMP9, PTGS2, TNF

Column: gi-20062.nxml--Hub_gene
Genes (10): CXCL8, EGF, IL6, INS, MAPK3, MAPK8, MMP9, PTGS2, TNF, VEGFA
